Paper: PMC5996963
Gene lists read by software from the paper's tables and supplementary files (Rummagene). Names were converted to human gene symbols, whatever the organism studied; row order is not kept.

Column: mbc-29-241.nxml--Gene
Caption: links mutations in at least 15 centrosome-related genes with a spectrum of microcephaly disorders (**Table 1**)  Centrosome-related microcephaly (CRM) genesMCPH2MCPH3MCPH5MCPH6 SCKL4MCPH7MCPH8MCPH9 SCKL5MCPH12MCPH14SCKL6SCKL7MCCRP1MCCRP2MCCRP3MOPD2
Genes (15): CDK6 ASPM STIL CEP152 NIN CDK5RAP2 CPAP TUBGCP6 WDR62 CEP135 PLK4 CEP63 PCNT TUBGCP4 SASS6

Column: mbc-29-241.nxml--OMIM
Genes (13): CDK6 STIL WDR62 CDK5RAP2 PLK4 CEP63 ASPM NIN TUBGCP4 CEP135 PCNT TUBGCP6 SASS6
